Paper: PMC5630371
Gene lists read by software from the paper's tables and supplementary files (Rummagene). Names were converted to human gene symbols, whatever the organism studied; row order is not kept.

Column: oncotarget-08-65778.nxml--Gene
Caption: were measured using real-time PCR with cDNA extracted from retinas as templates. Primers (Table **2**)  Sequence of the primers used for RT-PCRLIFCNTFBDNFOSMCT-1CLCRPL19
Genes (7): BDNF, CLC, CNTF, CTF1, LIF, OSM, RPL19
